Paper: PMC9452961
Source: Rummagene, which extracts columns of genes from supplementary tables. Genes are given as human symbols even where the study used another organism, and not in the table's order.

Column: fcimb-12-996841.nxml--Gene_name
Caption: cells between ETEC-infection and wild-type, as well as several predicted genes were listed in **Table 2**  Top 10 DE lncRNAs between ETEC-infected IPEC-J2 cells and wild-type cellsMPHOSPH9XLOC_130730XLOC_020530SPRYD3TGFASTPG2XLOC_064739P2RY12XLOC_002225BRINP3
Genes (6): BRINP3, MPHOSPH9, P2RY12, SPRYD3, STPG2, TGFA
